Paper: PMC9731433 (part 1 of 2)
Gene lists read by software from the paper's tables and supplementary files (Rummagene). Names were converted to human gene symbols, whatever the organism studied; row order is not kept.

Column: pgen.1010470.s003.txt--gene
Caption: to generate two high-confidence sets of 140,916 Denisovan and 88,625 Neanderthal aSNPs (S2 and **S3**)  File reporting the genomic location of all Neanderthal variants used in this study.(TXT)  Click here for additional data file
Genes (1455): LRFN1 FAM131C PITX2 FSTL5 CSNK2A3 LHX5 SUSD3 HSPBAP1 SERPIND1 PPP2R2D CPLX1 HDHD3 FHL3 MTHFD1L NET1 CNIH3 GRAMD1A PSMB2 HSD17B3 MMAA IL17RA HACL1 PLA2G2D ZMYM4 SLC35B3 ETNK1 SLAMF9 HSPB6 FXYD2 SMIM3 GHR SETD6 TNRC6B TASOR UBE2E2 TICAM1 CCR9 RDH16 CARD19 FAM151A IFIH1 ARFGEF3 IGSF9 HTR1B DCP1A GFRA2 ZNF577 KRT80 CPNE3 ABCF3 PSMG1 NRIP1 CCDC102A DACT1 LCP1 ZNF503 GCG RNF215 PATL2 ERF DSE NAPG PAH POU2F2 KLF6 DLGAP3 BHLHE41 CNGB1 WDR5 CREB5 ANXA2R TENM3 PROC TNS2 DEDD2 TTK ITGB8 IARS2 TMEM132D INPP5A ADRA2A AKR7A3 MRPL47 SYN3 PDSS1 CES1 ATP2C1 FAM162B FGF22 TRIM32 STIMATE TMEM229B RNF151 REPS1 MZT1 TSPAN31 PREX2 ANXA6 THBS1 PWWP2B PSME3IP1 NLK PERP SHD CNTF CSF1R PRTG TPPP FLRT3 CMAS TRPM3 FASLG CCND3 LYZL1 WWP1 IFNW1 TENT5A VSIG8 MAG LDLRAD1 ZDHHC14 RBMS1 ZNF875 GNG10 CRP IL17B HIF1A CEP162 IARS1 USB1 ENOX1 SMUG1 BTD KATNA1 ARRDC3 R3HCC1 DCTN4 SPTBN5 MISP GLYATL2 ETS2 MYL6B C15orf61 NCOR2 SP8 TSPAN16 PRMT8 LPAR1 ZER1 SLC8B1 CD34 ZNF540 MED6 TBL3 CEP350 NMUR2 PRKCQ FSTL3 NEUROD1 PARP1 ZNF571 DCD TFF3 CDH6 EMC1 GALR1 SRFBP1 HNRNPA3 YDJC DNAJC25 CDKN1C FOXB1 TPI1 TLN2 TMEM239 CCDC126 GTF2F1 LIN9 MGMT NARS2 TCOF1 SET SPARC LRIG3 ESR1 DNAH5 ACTL7B SLC4A10 VWA8 C2CD5 ST6GAL1 PKN3 CCDC28B SMPD3 ZFR2 NPPA NEDD4 ST8SIA1 VANGL2 RSPH4A STARD3NL SLAMF8 B4GALT5 NAB2 STAT2 ZC3H12A IBTK S100PBP ACTN4 ZNF350 RSU1 CAPN12 NUDT16 HAMP SH3GL1 NCS1 MTMR12 IFNA14 CD84 ZBTB35 CEMIP2 RGS3 RPS26 DCAF5 ATP5MG ESYT1 ALOX12 NLRC5 PEX7 MYOZ3 TNFSF13B CHD2 HDHD5 SLC38A4 RHOH FA2H VSTM2L XIRP2 UBE2V1 SIPA1L2 SLC36A2 SPSB2 KATNB1 CCK PJA2 FFAR2 ZMIZ1 ELAC2 PYDC2 SLC2A12 NABP2 CLDN24 LMX1A NOX3 SLAMF6 TUBA1A PACRGL MAP4K1 SPTB CYB5R5 MAPK6 ANLN SCARB1 CALHM6 CSGALNACT2 HMGXB3 ARHGEF25 KCNK5 ACSBG2 ODF2L NANOS1 USP24 ACMSD SLC24A2 CDX1 FCRLB TBC1D10A IKZF4 SNRPA1 TBX19 TCF12 EPDR1 DNAH14 GLI3 SLC35B2 HGF PDZD2 GTF2A2 CCSER2 TMA16 SMOC1 ANKRD39 RNF183 TKT SLC66A1 PIK3R2 CYP27B1 METAP1D FUT8 SLC46A2 SLC36A3 ESYT2 SLC35D2 NNT RFT1 TSFM RHOJ ELOVL6 TRAPPC3L TARS1 DNAJC14 SEMA6D ZNF175 KCTD8 HS6ST1 PIGN SLC35F3 PRDX3 STRA6 CCDC112 DIPK2A KLF5 FHL2 CDC25B EXD2 EPHX1 C1orf52 PHLPP1 SLIT3 JAK1 FXYD7 HLX GRM1 SMAD6 GSK3A TPRG1 KRTAP19-8 ALS2CL EXT1 AKR1C4 DERL1 SIRPD AMFR CATSPERG RAD54B WFS1 RASGRP4 ACTBL2 ZUP1 ZNF569 ABTB3 AKR1C8 KCNB1 UMPS SARS2 HBS1L NXPH4 THOC1 ZFP30 NFE2L3 TMX3 MCM6 SLIT2 VPS16 ACTN1 IRAG2 PLK2 SAFB WFDC10B TCF21 ITPRID2 PPIL4 TIPE3 EDEM1 SYDE2 ARHGEF26 PRPH ABHD16B PKHD1 MCCC1 FPR3 PSD3 ORM2 OMD KDM4B ZFHX3 APAF1 CERCAM RSPRY1 SNRK PTPA OR6C68 AOPEP GLT8D2 PRKCD MCOLN3 IFFO2 NRBF2 HMGCS1 SAYSD1 EBI3 ASTE1 POU3F1 CCND1 TPCN2 ZNF585A SUGCT OSM RGS10 TMOD3 FLRT2 TNFRSF10A FCN2 LDB2 NEMP1 SPIC SYT1 IL15RA CCDC146 GFI1B COPZ1 LOX EXOC8 ADGRG1 CEL GARIN2 CDCA7 TBC1D32 DUSP18 PNMA2 GALNT15 CBX5 IQCF3 USP44 ISM1 ZC3H12D CDNF ZFP36L1 SLC39A9 ZNF485 SLC25A12 GCA CECR2 ERLN ANXA1 RBM45 LOXL2 PIAS4 DIO2 PTCH1 ENPP5 SFXN4 SH3BP5 PPP1R36 EIF3I MAP3K7 MN1 ACBD3 PAIP1 AGA TP73 NPAS2 AKAP12 SLC9A8 PRSS57 UQCC6 SAMSN1 POMGNT2 SPMIP8 CCN1 GJA1 CD74 HNRNPF SIPA1L3 SLC6A7 GRIK5 KRT78 EFCAB7 RTKN2 PKIB PLA2G4B RAB18 MKRN2 GAL3ST1 NEUROD4 ZNF300 SETD5 C1QL3 KRT8 XCR1 ZBTB7A VEGFC FANCC NDC1 SGK1 ZNF649 FBH1 KIAA0319L ADAMTS5 YEATS2 EGFLAM CALHM5 GRK5 MYO5C KCTD3 KDSR MYO16 KLF4 COL27A1 SAP30BP RWDD1 TMC1 EIF2A ECRG4 NAA35 COXFA4L2 PRODH2 TNFAIP3 ARHGAP33 RFLNA AK8 NAF1 CAPZB GPHN GREM2 RANBP3 PLCB2 GLDN AQP9 SPATA2 PSMD14 PYCR2 TNFSF4 EEF2 GDI2 EIF2S1 GCH1 NEK6 GSAP FIGN SERPINB5 CCL22 H3-3A CNN1 DOK5 GALNT17 SUSD1 NUF2 SMAD3 SF3A1 ANKRD52 MAP3K5 PDE2A ISL1 CFAP20 NCAPG2 TSHR DUSP10 EGR2 PLA2R1 NFE2 DDX31 PRSS54 GRID1 ATP1A3 RNF41 RAB19 WDSUB1 MMP19 PMP22 GINS2 ZNF146 OLFML2B DYNC1I2 TRIM67 ZMIZ2 SEC14L4 GDA COL10A1 ACKR5 MUCL1 TMEM53 LARGE1 NDRG4 BAHD1 JAKMIP1 POTED PLA2G5 SVIL NOS2 IFNE TFF2 DNAH11 ADAMTS10 ETNPPL IFT70A NSUN6 MLLT10 LIPC ZHX2 UNC13C TRIM71 AOAH COQ10A ANKRD28 TOMM6 FGL2 RBM22 CCDC9B PTPRS OR1D5 AGPS USF2 MARCHF3 SLC41A2 METTL1 CDYL ENPP6 ZNF319 TMEM25 ATP2B4 AMPH GGN KIAA0513 LCORL SOX5 CAPS ZNF365 RPAP3 ZFR STIM2 ZNF804B MUC13 MAP3K2 CRB3 SHMT2 BARHL2 GMNC GLRX5 B2M MAP3K20 SLC14A2 LEO1 GNRH2 RARB AFAP1L1 SLC35E4 HSF2 CLCN6 LHX2 CDCP2 LAT DNALI1 TSHZ1 UGCG CCDC28A PSMG3 NDUFB10 TRIP10 SLC16A7 PRKCH DISP2 PPM1F CD200R1 ZNF280D PDCL3 JAKMIP2 NT5DC3 MAP7 ADRA1A CSNK2A2 NFKBIB PCED1A KCNIP4 CTSL CUX1 RNF4 NOL8 MTAP CPA3 CERK UBR4 TANK MTFP1 ATP23 KCNMB2 EPM2A GARIN6 FXYD5 MNS1 ZNRF4 RECQL5 JDP2 COL25A1 MAGEF1 CACNA1D SCG3 TBC1D22A PLCH1 IQCH ZNF793 SLC29A3 NCK2 RAB3GAP2 VPS35L PARPBP MYO5A LRRTM3 WASHC4 ZSWIM1 RRM1 FXR1 NR4A1 FBXO28 ST8SIA2 LHFPL7 ADSL GALK1 RAB5B SFPQ CFAP45 ZNF841 COMMD9 IFNA5 RASGEF1A KIF5A SLC2A3 NCDN TMED4 IL10 TNFSF15 KIFC3 ERCC5 SPTLC1 SLAMF1 NFIL3 BICD2 SCNN1D RDH11 ENTPD4 CTDSP2 IL27 MEAF6 PITX1 CD3D INHBA DAPK1 CCDC116 MCM3 BCL2L10 STAC3 RCC2 GOLM1 GLG1 DNAJC5 PRRC1 SRGAP3 ITPR1 TBR1 NRXN3 CBLN2 MGA ZNF792 TSPYL1 AUH IL22RA2 GPR108 IRF8 LHFPL4 CDH20 BARX1 TMEM63B EIF3J CASQ1 FRMD4A NUP210 ATE1 PIP4K2C RASD2 ACOT11 RABEP2 NEK11 POLR2C NALF1 AVIL LAMA2 AADAT SUPT3H HMGN3 ADARB2 NVL SERPINB8 RORA SPATA6 TNIP2 TIAM1 EPHA7 CLEC18B E2F8 ZCWPW2 CALN1 PPP2R5E SGF29 PLXNA2 CAPN8 RORB CD163 IL2RA ATF6 DDAH1 ABLIM3 CIAPIN1 DLC1 KLF3 DCT DYNC2I1 GPD1L GNAO1 RBMS2 SLC25A41 TRPA1 RITA1 IFNAR2 ACP7 CASP6 SUCNR1 PWP1 HSDL2 ZNF484 ARG2 HOXC4 SLC25A37 NPY MMP15 ERLIN1 ZNF618 CCDC141 JMJD1C USP49 SULT1A2 NTN1 GALNT10 H3-5 ZNF385D OSBPL6 GPBP1 AGO4 FGD3 ELMO1 SPTLC3 ERCC3 PPP2R1A TIGD6 NADK2 CCDC69 DUSP12 VRK1 LPAR3 DEGS1 R3HDM2 RAB3C PHF2 ZNF574 ZBTB39 C10orf105 RAD23B STT3B WHRN ZNF407 DNAI3 RPL39L DAPK3 OR2Z1 TP53BP2 NUP37 SYK MED20 PREX1 CHMP7 CCR4 ST6GAL2 MAX ADGRG5 MARK1 BAZ2A ZNF461 GALNT16 SYNE1 ULK4 REEP3 KRTAP19-1 UNC5B PTPRA CPNE2 ONECUT1 OR10P1 RELL1 OGN CACNA2D1 CCDC91 COL6A6 EBF3 SPATA46 ZNHIT6 SPOPL SUSD6 DAAM1 MTMR2 DOCK6 KLHL22 ACP5 LTO1 CGNL1 SLC17A9 TANC1 ZMYM1 RAF1 SMARCC2 PRPF18 CMTM7 GAD2 PPP1R1A RNF114 PALM2AKAP2 CALML3 UMODL1 PCDH18 BEND5 ZNF568 COG6 GSE1 TMEM232 DCDC2B CNTN1 TASOR2 TMEM51 LRP1B PLPP3 PDE7B ITSN1 GRIK3 TREML4 ZNF585B VTI1B C2CD4A PHAX PRDM5 SMIM21 MALSU1 PIGH DCTN2 CXCR4 KCNH7 OLIG3 FBXO42 EIF4B RPLP1 LEFTY1 MYL6 CALML5 LPCAT1 TMEM267 TSHZ2 C9orf57 CAMK2A IRGM TMTC4 HNMT GRAP2 MTFR2 HSPA13 MICOS13 PADI3 RBM17 MLLT1 PYM1 NSG2 DMRTA1 TXNRD1 SYNE3 NUPR1 MDFI GRXCR1 CCDC32 FEM1B SLC12A2 MARCHF9 FLVCR2 GALNT5 HNRNPL GNL2 RYR1 PLLP AKR1E2 SLC35F1 ASAH1 LINGO2 P2RY1 HHIPL2 SLC6A1 NDST1 ARPP19 ZNF860 IFNL1 BCL2 ZDHHC12 GOT2 DTX3 RNLS SCARF2 RET PPIF SLC10A1 ITGB4 TSLIG3C MED13L GAS7 WASHC3 AARS2 TMEM151B DOK6 AAGAB LRCH1 MTRF1 B3GAT2 TNFRSF11A ADGRA1 SOCS6 ARL1 BMPR1A SSX2IP TMEM167A MATK IL10RB SEC14L3 RAD51B PAFAH1B3 PARP14 HSD17B7 SELENOP GPR149 PRDM1 NECTIN1 MARCHF1 CDH22 HACD4 FXYD4 SLC36A1 NCR2 VPS41 ADAMTS18 RPS24 IVD PTPRN2 CDK2 FFAR1 CIC MMP20 ARTN C14orf132 EFCAB10 SPATA21 MPND CS DACH1 NCKAP5 LRP2 KLRB1 SKOR1 RCAN2 PAPPA INIP SALL3 CFAP263 CAPN2 CAMK4 USP20 HMOX1 CCR1 KRT7 ITGB6 GNPTAB PAPOLA XRN1 TMEM63A ARID5B ADGRE1 FNTB MED28 SGPP1 FXYD6-FXYD2 CLCA2 TMEM150C ADA2 CLEC2D UBE2C RBM11 PIAS1 MRPS15 KIF12 GPR107 RAPGEF4 COL24A1 ERBB3 FGF10 MYO1A SSBP3 SPINK9 RASSF8 ZNF829 FHIT LMNTD1 DIRAS2 RNF152 LRRTM1 ACVR1C SPG11 PLN SHPRH FAT2 TOPAZ1 PAN2 NPIPB11 ARHGAP9 ABHD17B PPP2R2C ZNF487 DYRK3 GDF11 ERCC6L2 ROR2 CRYBB3 ZNF74 SPINK1 UBE2E1 SH2D3A SYNPO FAHD2B SLC6A2 GLIS1 SGCZ DMRTB1 PDK1 AGTRAP MCUB EID3 TSLIG3B SRSF5 TMEM132C KLK5 ASPN PMEL IL20RA DDIT3 HEBP2 ENAH EGF CEP72 UXS1 EIF3A COL5A1 SETD9 OR2K2 MBNL1 RIMBP3C SYCP3 PIGM ALDH1A1 CDC14B MME CRIPTO HPF1 MIXL1 PDE11A FGF14 PLEK2 LRMDA ACOT8 PSMD8 SPTAN1 IRX4 TNNC2 CHPT1 MRPL37 DPF1 LZTS1 DOK4 IL6ST ZNF420 FAP DRAM1 PTPN1 NFE2L2 CLN6 BID RPH3AL TNIP1 GLYAT METTL6 PALM RFX7 SNX30 TFAP2E FAM187B SIGLEC14 SULF2 TTI1 ATOSA ADGRG3 LMNB1 CACUL1 PMCH CAPN7 TMEM268 MAPK1 SBSN MAN2A1 TRMT11 SPRED2 PES1 CCDC185 CLCA1 TRERF1 SASH1 IL23A ARL2BP DYNC2I2 CSNK1A1 OTOL1 NSFL1C ADGRL2 DNTTIP1 FBXO17 AKAP5 NPIPB7 ZNF610 UTP20 NMD3 LARS2 KMT2A DDX56 TBC1D1 TMEM158 LBR TNFRSF10D COQ9 CRYBA4 TMOD2 RDH5 TMPPE PRLR RPS14 DLX2 CASR DCDC2C BCLAF1 YJU2 NFATC2IP ZFP14 ATP6V1G1 NUDT12 AJAP1 DNAJB6 THSD7B AGXT2 CAPNS2 NPC1L1 SNIP1 FBXO30 ZNF239 PPP1R15B ABTB1 TAC3 CNOT10 ATP1B3 TESPA1 GPC5 FGL1 GNB5 GTF3C5 IFNGR1 PRKRA ZNF526 ESR2 RFX2 NIM1K YPEL1 IFNA6 BATF IPPK ATG101 CCER2 PGM2 BDKRB1 ZNF573 MUSK DISP1 QSOX1 EAF1 CASTOR1 CD3E ABCC4 CTNNBL1 GINM1 ZNF527 ADO AFDN RIN3 RPS7 WDR72 CBS PRODH GAPT ABHD5 ITGA6 MRPS10 DARS1 SUOX MTHFD1 CALML4 C3 MAP2K5 SNX21 FBXO7 ARHGAP42 SPATA25 CLDN22 COLQ C1orf216 NKX3-1 ZNF382 SIRPB2 PCLO IL20 NHSL1 UBE4A ADAMTS19 ZFP82 ZNF491 ZNF260 SLC35D3 SUB1 B4GALNT1 HFM1 CLSPN MAPKAPK2 SLC7A11 CD200R1L FNBP1 TOR1AIP1 FCN1 CCL28 EHD4 ZFAND5 IFNB1 WDR37 ZNF850 ATN1 PDGFRB PLA2G2A PGCKA1 KLF12 HABP4 NFKBIE C2CD4B TCL1B ECM2 TGFBR2 EVC SLC6A11 DHRS3 CLTCL1 DYNC1LI1 SNAI1 STARD4 C21orf91 AKAP11 GP9 CAMK1G TPD52L2 SLC38A7 IL19 PTBP2 HAND1 SYT16 TMEM97 PFN2 SACM1L MAD1L1 SCN1B NFKBIA AMBP PLS1 CUBN ZFYVE26 LIMD1 TMEM35B CD22 TNC CHSY1 SIRT6 PBX1 GHITM AGO1 IQCF6 FGF3 UCKL1 MYBPC1 RPL15 ARSI HACD1 PTGIS PCM1 ETAA1 POLR3E GTF2A1 RPS2 SARNP LCA5 ATP2A1 RGPD3 MAP3K1 STUM ENDOG ASB13 DPP4 PREP TBX3 NCOA2 GLE1 GM2A SDR42E2 TPCN1 CMTM8 TAGLN2 CEP85L SPINT4 ATR DMXL2 PARS2 MAP3K19 CD63 PNKP SYNE2 FOCAD UTP11 AUTS2 CCL17 MTX2 ECPAS GPR42 OSTN RSL24D1 TTLL7 KLHL6

Column: pgen.1010470.s003.txt--geneSymbol
Genes (452): NR4A1 TP63 NFE2L2 NKX2-3 SRY ZNF143 ALX1 NRL CLOCK FOXJ3 FOS EMX1 USF2 SOX15 ZSCAN4 NKX3-2 FOXP1 BHLHE22 SREBF2 MEIS2 FEZF1 PAX7 TEAD2 CSTA RARA PKNOX2 NR3C2 CEBPA NANOG MAF XBP1 OLIG1 TFAP4 BCL6B TFEB POU3F3 ATF2 NFIA BHLHE41 SPI1 NR5A2 HEY1 RXRA PHOX2A EN2 SOX17 FOXO1 NRF1 TBX19 ZFX GFI1B MZF1 MNT ZNF410 IRF9 RXRG TP53 MLXIPL EHF HOXD12 KLF1 ONECUT3 EVX2 E2F5 CTCFL POU6F2 IRF4 HOXC10 LYL1 E2F4 OTX2 KLF8 ZNF8 ZNF41 THAP1 TCF7L1 KLF15 E2F6 PDX1 CENPB DUXA KLF4 FOXC2 ELF5 MSC KLF12 NEUROG2 SP8 POU1F1 ZNF18 PPARG FOXQ1 BATF3 FOSL1 FOSL2 PITX3 NR2C1 SP4 GCM2 NR3C1 FOXM1 GSC2 OVOL1 ATF4 REST CDX1 RFX5 SOX8 TEF HOXC12 MECOM IRF7 TFCP2 ELF1 LHX2 ELF4 PLAG1 EOMES POU3F2 FOXK1 RFX2 GSX2 TWIST1 MYB NFIL3 TBR1 HLF ETV5 BATF BCL6 ZNF263 GRHL2 TCF7L2 MNX1 NHLH1 CREB3 MYBL2 KLF16 POU4F3 RUNX3 PROX1 NEUROD1 FOXA3 SPIC SOX3 OSR2 ESX1 FOXJ2 HOXC13 GATA6 GATA2 ETV4 ESR2 GSX1 FOXB1 FOXF2 VEZF1 EGR2 IRF1 STAT4 FOXA1 ETV3 POU2F2 ONECUT1 RUNX2 ATF1 ATF6 JUNB RAX PATZ1 ZIC1 HSF2 ZNF24 ZBTB7C MAFG RFX1 HNF4G RARG REL IRF5 OLIG2 JUN MEF2D CEBPD FLI1 TBX20 E2F1 BACH2 HNF4A FOXA2 MYC ZIC4 LHX3 NR6A1 SMAD4 BHLHE40 SPDEF TEAD1 ATF3 ZBTB7A HOXD11 HIF1A FEV GLIS3 TFAP2A NEUROD2 ETV1 YY1 AHR SOX21 HOXB13 RELA GFI1 ETS2 NFYC PBX3 EVX1 VDR ATF7 NR2F2 NFYB PRDM6 SOX10 EGR4 TCF7 TFAP2B MAZ SNAI2 HIC2 NR2F1 ERG PBX1 NKX2-8 GSC STAT3 NFKB1 AIRE TCF3 RUNX1 GLIS2 SPIB IRF3 CDX2 CREM KLF9 TGIF2 PAX6 HEY2 ZIM3 LEF1 LHX6 ESRRG CUX1 INSM1 POU4F2 MXI1 HNF1B BACH1 KLF6 TGIF1 GRHL1 NFE2 MEF2C POU4F1 ZBTB6 TAF1 FOXH1 MEOX2 ZNF384 E2F3 ZBED1 HSF4 ASCL1 JUND POU3F1 GATA4 NR4A2 ESRRA DLX3 ELF3 ESR1 IRF8 GABPA PRDM1 ELK4 CREB1 STAT1 TEAD4 SP3 MBD2 STAT6 HES5 CEBPE MEIS1 MAFB TFDP1 RFX3 SMAD3 CEBPG DUX4 RELB TCF12 STAT2 NFIC SOX4 SREBF1 GLI3 NR1H3 BARHL2 MYF6 HOXA2 ARNT POU6F1 ZFP28 MEF2B ZNF740 NOBOX ESRRB GATA3 MEOX1 SRF E2F7 PTF1A E2F2 NFIX SNAI1 CUX2 HNF1A ATOH1 ZBTB18 HINFP TBX3 PROP1 KLF13 NR1I3 MLX RORB CTCF E2F8 DBP NR1D1 ELF2 USF1 ISL1 ZEB1 PPARA GLIS1 PAX9 TBX21 POU3F4 ETV6 HOXA13 EBF1 SALL4 WT1 NFKB2 POU5F1 PKNOX1 AR MEF2A IRF2 TBP SOX13 TAL1 SP2 EMX2 TBXT CREB3L1 ZNF282 MYCN MITF CEBPB RORC RFX4 ZNF146 NR2E3 BMAL1 MAFK MAX HMBOX1 GLI2 MYOD1 TP73 PAX1 KLF14 ZIC3 SCRT1 NR1H4 HOXA10 NFATC3 TFE3 CRX MAFF SIX2 KLF5 SMAD2 TCF4 ZFP42 ZNF76 POU2F1 TFAP2C NR2C2 ETS1 GCM1 HSF1 GATA1 ERF MTF1 SIX1 RREB1 FIGLA FOXC1 TBX2 SOX2 FOXI1 NR1I2 ZBTB33 SP1 KLF3 PBX2 ALX3 HIC1 ZBTB7B SCRT2 GBX2 ELK1 MYOG RHOXF1 ETV2 YY2 ID4 RORA HOXC11 ZNF85 EGR1 PAX5 RXRB NOTO DMRT3 ZFP82 HES7 ONECUT2 FOXP2 GBX1 SOX9 FOXO3 HOXD13 NFYA BHLHE23 RBPJ EGR3 HESX1

Column: pgen.1010470.s004.txt--geneSymbol
Caption: (S2(C) Fig). The final sets of Denisovan, Neanderthal and non-archaic variants are listed in S2–**S4**  File reporting the genomic location of all non-archaic variants used in this study.(TXT)  Click here for additional data file
Genes (461): FOXO1 ZBTB7A FOXO3 POU3F1 SOX15 IRF3 AR POU3F2 ELF3 IRF8 SNAI1 NHLH1 TBX19 JUND SALL4 STAT3 GSC2 OTX2 SCRT1 ESX1 BACH1 MYB HNF1A TBX3 ETV1 TAF1 KLF9 MAFK ESRRA POU2F1 MXI1 ZBTB18 SIX1 NFIX ZSCAN4 REL RORC KLF12 MEOX2 ZNF282 POU6F2 TFE3 NANOG GBX2 MYBL1 SMAD3 ONECUT3 FOSL1 NR1I3 TBXT FOXF2 MAX SRY RBPJ OLIG1 TEF GATA1 SOX17 SOX21 ZNF740 ETS1 SOX2 HSF2 ZFP82 JUNB POU6F1 GSX1 BCL6B RUNX1 THAP1 ETS2 ELF5 FOXJ2 KLF14 PHOX2A AIRE IRF9 NR2F1 ATOH1 NFKB1 HES5 ATF6 ETV5 ELF2 HES7 RELA RAX MYCN E2F1 BMAL1 NR5A2 GFI1 LHX3 RREB1 E2F5 ZFP42 MYC KLF6 NFIC PRDM1 ESR1 ONECUT2 HOXD12 GLIS1 GLIS2 ESRRG CEBPG PATZ1 HNF4A PROX1 CREM TBX21 NR2C1 NFATC3 USF2 MYF6 RFX4 PAX1 LHX6 REST TFAP2A FOXH1 CEBPB NR4A2 ZIC1 SIX2 EGR4 NOBOX ELF1 FOXA3 MEIS1 EN2 YY2 E2F7 GCM1 FOSL2 ZBED1 NR1H3 TCF12 PBX1 PAX7 OVOL1 NR3C2 HMBOX1 ERG HOXA13 OSR2 PKNOX2 PBX2 E2F8 SP2 FOXC2 SRF NEUROD2 ATF1 ASCL1 GSX2 MEOX1 IRF2 SPI1 ATF4 MIXL1 INSM1 ZBTB7B BATF STAT6 FEZF1 HOXD11 EMX1 RARG HEY2 ELK1 IRF4 MECOM HEY1 NFYA PLAG1 RARA SOX8 PAX5 SOX10 ZNF41 CLOCK CUX2 LHX2 TBP MITF GATA3 ELF4 MAFF TBR1 SP3 STAT2 GRHL1 SREBF1 NR1I2 HOXA2 MEF2B IRF7 GLI3 WT1 EHF FLI1 ZIC4 PTF1A MEIS2 BHLHE23 NEUROD1 KLF8 SMAD4 DMRT3 HESX1 POU5F1 ELK4 EVX1 HOXA10 HNF4G CUX1 POU3F3 TFCP2 ZNF24 ISL1 EVX2 PITX3 TCF7L1 EPAS1 FEV CEBPE NFE2 POU4F3 NKX3-2 FOS TFAP2C ID4 CTCFL NR1H4 PAX9 HOXC13 NR2E3 HOXD13 RHOXF1 KLF4 HINFP CEBPA NFKB2 STAT1 MAZ PRDM6 RUNX3 BATF3 ZFP28 HIC1 RXRA NR4A1 TFEB ZNF263 ZNF384 KLF16 NRF1 GATA6 STAT4 TAL1 POU4F1 NFYC VDR FOXQ1 ESRRB CDX1 ZIC3 MNX1 E2F3 ZNF146 SMAD2 RUNX2 RFX3 FOXA1 EGR2 RORA RFX5 TCF7L2 GFI1B SP1 RFX1 ATF7 RXRG MLXIPL GABPA GBX1 TEAD2 FIGLA FOXC1 KLF1 RORB IRF1 LBX2 PROP1 TCF3 LEF1 FOXP2 GSC RXRB JDP2 MAFG IRF5 NR6A1 MYOD1 TEAD4 SOX9 DLX3 ERF MSC HSF4 POU3F4 NRL RFX2 ATF3 CEBPD DUX4 NFIA NR1D1 KLF5 ZFX FOXB1 VEZF1 TWIST1 DUXA CREB3 FOXK2 TGIF2 OLIG2 MZF1 TCF4 ZBTB7C FOXM1 GATA2 MNT ZBTB33 TBX20 TEAD1 PBX3 VENTX ZNF76 EOMES GATA4 FOXI1 HOXC10 ONECUT1 FOXK1 BHLHE22 EMX2 NFIL3 FOXA2 ARNT MYOG MEF2A TFEC NFYB MEF2D MYBL2 NKX2-8 BCL6 MTF1 CREB1 HIF1A MAF KLF3 MLX AHR TFAP2B NR3C1 CDX2 KLF13 TP63 TFAP4 EGR1 ETV6 POU2F2 PPARA EGR3 SOX4 TCF7 ESR2 NFE2L2 FOXJ3 BHLHE40 HLF ZNF85 GRHL2 TP73 LYL1 BACH2 FOXP1 HOXB3 CENPB CSTA E2F2 TP53 PAX6 EBF1 ATF2 NR2C2 BARHL2 GCM2 GLIS3 TFDP1 NR2F2 PPARG USF1 ETV2 POU1F1 SOX13 XBP1 ZNF410 CTCF SPIB SP8 ZIM3 POU4F2 ETV4 TBX2 TGIF1 MAFB ALX1 E2F4 MEF2C NOTO PKNOX1 ZNF8 BHLHE41 ZBTB6 ETV3 SPDEF E2F6 DBP MBD2 ZNF18 SP4 HOXB13 KLF15 SCRT2 HIC2 GLI2 PDX1 NEUROG2 SREBF2 CRX ZEB1 SOX3 SNAI2 YY1 ZNF143 SPIC HNF1B CREB3L1 HOXC12 JUN HSF1 NKX2-3 RELB ALX3 HOXB2

Column: pgen.1010470.s002.txt--gene
Caption: sets (SFS) revealed a different distribution of the allele frequencies between aSNPs and naSNPs (**S2**)  File reporting the genomic location of all Denisovan variants used in this study.(TXT)  Click here for additional data file
Genes (2131): PEX7 TMEM235 PDSS1 CYFIP2 SGK1 TP53TG5 NR1D2 UBE2V1 KDM1A HMGXB4 TRA2A THUMPD3 PRKCB TSPYL5 B3GALT1 TLL1 C1orf105 TIPIN KIF4B ICE1 ESR2 GSDMC ZRANB3 SOX4 MBD3L5 CHRD PLSCR4 CTCF PPP1R1B CLTCL1 TRPC1 SOX21 PIH1D1 GSG1L THAP9 FAM170A PRMT7 VEGFA RASAL1 GTF2A2 HLTF PDE9A KERA TFF1 VAMP4 YJU2 ZDHHC14 PEX12 IGLON5 MRTO4 MIX23 GSE1 AURKAIP1 ARHGEF16 RMDN1 AMPH DLGAP1 CTNND2 CHMP3 PI4K2B SNX24 CRISPLD2 OR5AN1 TUBB6 IZUMO3 TAAR1 LZTS1 RBMS1 PRDM12 PCNX1 CLYBL CLMN RPS19BP1 TMCC1 DNAH5 EDEM1 RAPGEF5 GBP1 PRKCH CDCA7 SLC38A12 DRAXIN CAMKK2 DMXL1 CNIH1 PNMT ZNF177 GP9 MRPS7 NCAPH JAG1 POU4F1 LIPC AKIRIN2 PRSS23 ZNF770 DNTTIP2 ACVR1C BHMT2 ALG14 CDC50B ZRANB2 FITM2 PELI2 EARS2 CPSF2 SH3TC2 MPPE1 AKAP5 HERC1 ARHGAP19 SLC9A9 FABP6 CLEC4D NPEPL1 ATP6V1G3 NAA11 YWHAB ASPNAT SEPTIN11 P2RX4 L3HYPDH CXCL12 PLXNA1 KIAA1217 SCAF1 HECA STIM2 KLRD1 GRIK4 AP2B1 CCDC112 TC2N MGMT ADIPOR2 CP NMRK2 YEATS2 INPP5K GRB7 LAMP3 CHMP4C HNF4A LMTK3 ELOA TUBA8 SLC47A1 FBXL20 FBXO33 FMN1 DIPK2A TIMP3 AHCTF1 COA6 ZCCHC4 WDR4 POLR2M FBXO5 TMEM260 CCZ1B C2CD2 ERBIN GDF6 BFSP2 CYB5B DACT1 FBLN5 SHROOM3 ZNF684 GRWD1 MRPL20 ST3GAL2 ERLN LRRN2 ANKS1B PRDM8 ABCD3 CNKSR3 ADGRG6 NPVF SLFN12L NKIRAS1 RPL38 PRELID3A COMMD10 ZFP64 PARVG ETFBKMT ZNF841 SUMF1 BACH1 PLEKHA3 VAPA OR5A2 MYLK NEUROD2 CLDN11 SMAD7 ZNF691 HDDC2 FER OR1D5 AKAIN1 MIEF1 IRAG2 IYD EFCAB12 MARCHF2 GLT8D2 HSPA2 PLSCR2 MED12L RPS6 PJA2 COPG1 GADL1 POMT1 IRF4 WWC1 CEP295NL FNBP1L SLC5A8 RWDD3 OR1A2 AQR SPDL1 SPOCK3 RPS6KA1 SLIT1 GBP7 DDX19B ASTN2 MLF1 SPRED1 MYO1F HSF2BP COG7 SLC37A1 DIS3L ACTR1B ALDH7A1 ARHGAP29 SOX5 SLC10A5 DNAJC6 UMODL1 MAX TP63 SNCAIP GALNT15 NAPG UCK1 ACTC1 DDX27 SLC41A2 CHIC2 KMT5A CHTF8 PDCD6IP SPATS1 TRAPPC12 EAF1 ZFP1 GPR87 HEY2 HAS3 EIF2A TANGO6 SSPN ZNF503 PREP EBF1 CTDSPL2 LHX5 TPM1 LRRK1 PLCXD2 SIRPG TMEM43 KALRN PPP1R36 PRRC2B RC3H2 CAMK1 CDC7 AGXT2 DPYD PTPRC ITGB4 ISX SLC24A4 FAM3D CERS6 HP N4BP1 CRB2 ADAM22 GRIN2C CNGA3 GNPDA2 GFI1 PAQR9 MYO19 MSC OLIG3 TRAT1 TMPPE SLC35D3 BLID WDFY2 CX3CL1 PREX2 TLCD4 C14orf39 MEGF11 BHMT CDH3 CACNB2 PPARG PLPP7 CDK17 SLC12A8 INTS11 GPR21 RGS4 PLPP4 TNIK ZNF121 THBS1 TG SLC15A1 GRB14 CNNM3 SMYD4 RPL41 SH3BP2 DDX55 LIG1 SLC29A3 ASCL4 UQCRB MYOG ARHGAP18 ARFGAP1 MAP2K4 OTX2 CBX7 OR2AP1 IKBIP ERN2 MNAT1 ANXA3 SERINC1 ADORA1 UBE2J1 GPR135 LRATD2 ANGEL1 FASLG MYO15B HSD17B4 SSBP3 CD200R1L CNR1 ARL4A ADAM21 CA3 KRTAP10-12 PIGW PRICKLE2 MAFB MCAT OAS2 SNX10 OR4E2 TMEM18 PAK6 TMEM175 CTBP1 NOP14 CD84 IDUA CCN2 SLC39A12 HIF1A CRYAA TPO AP1G1 RAP1GAP2 AZIN1 VANGL2 MAPK10 PDF MAP3K7 MRAP2 COL9A2 EPG5 TMPRSS3 SNPH FHIT EIF4A2 ZNF732 TRMT11 CCR1 PITX1 PPARGC1B CLINT1 CPQ VMA12 HDAC11 CFDP1 EPHB2 FLRT2 MXD4 A4GALT ZDHHC22 IRAK2 NDRG1 SPTB NR2F1 SLC46A1 LYRM2 KIF26B TAS2R3 ANGPT4 NDUFA7 RPL5 NHSL1 THNSL1 TFAP2C TBC1D17 TSPAN2 TXNDC2 COPS4 TMED6 AP2A1 TMEM278 ATG14 TTLL3 RALBP1 SEPSECS ARC GLIS3 NPTXR CALML4 FNDC9 RAET1L PPM1L PAF1 PRLR WDR33 CEMIP2 SCRT2 CA13 GLI3 FCSK GRAMD4 MYT1 MON1B NCOA2 LIN54 PPP1R14C MTFR2 EFCAB14 BTLA TMEM212 BARHL2 USP18 UST IGF2BP3 PTOV1 CDH2 TTPAL LRTM2 BEND7 NALCN SCN7A KDELR1 PRDM14 ZNF608 PGS1 KCNIP4 FKBP9 CCDC141 EVI5 EPB41L3 SGK2 JMY ALB PRODH COIL LMCD1 SCHIP1 GRAP2 PRKCI ITPK1 PRRC2C KLK4 NMNAT3 NRN1 MTHFSD HMGXB3 NACAD BUB1B SPATA16 ZMPSTE24 KIAA0586 IRF8 HACL1 SLC39A9 TMEM200A H3-3A AICDA ADRA1A CYP1B1 RARRES1 RRM1 GSDME RETNLB SCARB1 HSPBAP1 MYB DCSTAMP SCAF8 GTF3C5 PLCL2 PARP14 ALDH1A2 C10orf105 SIGLEC15 EID3 SNX9 HDAC2 SLC24A2 YBX1 METTL13 PPP2R5E ADRA2B CABYR RAB11A RASGRP1 GAS7 FABP3 TTLL11 ZMIZ1 CNIH4 LSM3 TNRC6B P2RY14 ATF5 CRBN GPR17 NPBWR2 HBS1L SRP14 NPAS2 PGCKA1 TTLL10 SKOR1 STAB2 ANTXR2 ANGPTL2 KIF3A OASL CCR4 MTX2 SAMM50 MOBP CBS RRP12 ACTL6A GBP3 DAPK2 CLIC6 GFM1 LCTL ANAPC4 MRPL47 GPCPD1 TOMM34 FGD4 SULT1B1 SPRY2 RAVER2 ANXA10 LAMA2 NLGN1 GJA10 RGS19 ACP3 WWOX AKNA C1orf52 IKZF3 CALN1 GINS4 SLC1A3 PARD6B CCDC81 KCNG1 FA2H BTG3 BARHL1 MITF CLIC5 HNRNPLL TMEM231 PLXNA4 CACNA1C ATG5 PTPA CCNL2 NDUFAB1 RTN1 RFLNB EFCC1 NLK GBP4 UVSSA EXD2 RAB8B BMF WEE2 PNN GHR TNFSF13B CCN4 NDUFAF6 P2RY12 FRAT1 NOX5 PRDM16 TMEM94 C1orf21 DNAAF4 ELAC2 ST20-MTHFS SPG11 MSI2 DCP1B CDV3 MGME1 MGAT3 ADAM19 ACVR2B P2RX7 BTC TEAD4 DEPDC1 CACNA2D4 PRKCQ MATN1 SYDE2 CSTA DAGLB TAAR6 POLR2D GLCE GAD2 DNAJB8 ATP10B COX5B SKP2 NDUFA8 AMFR GNB4 MRPL4 CDK5R1 FBXL22 PAQR7 SERP1 ID2 SIX6 DGKB TNFRSF4 SYNE2 MFSD2A PHTF2 EFNA5 NOX3 ATP6V0D1 TMCO5A MYO7B TOX2 LEAP2 KLK2 GLG1 CLN6 TMEM52 PLD1 CYCS PCED1B PLCB1 PNPLA3 EXOG PYGO1 MNS1 ADAMTS10 ACTL8 TACC2 RPS27L IGF1 GLRX5 GNAL FBLN2 UBXN4 NIP7 L3MBTL3 WDR11 TXLNB TMEM131 CLEC4M TNP1 FXYD1 CD96 OTULIN SOX18 GRAMD2B CRH CDKN2B FBXO32 NADK2 SPIRE1 CPNE4 YPEL1 SFMBT2 GNPTAB NKX6-3 PIEZO2 MYL12B GGNBP2 CCDC3 WDR36 OSBPL1A ATP1B1 RAPGEF1 COL22A1 SMAD3 DUSP22 ATP2B2 C1QTNF2 HPS3 SLC38A6 SGPP1 ANGPTL4 IL36R RAF1 RHOJ DNAH17 CHSY1 NPIPB3 ID3 ARHGEF37 STARD4 LBP SATB1 SERBP1 MANEA LAX1 SLC38A9 ADAM20 DDR1 MOAP1 H3-5 PIK3R1 VEPH1 CCDC30 SLC14A1 TRIM47 IL20RA SLC10A2 CFAP74 ORM2 FXR1 ZNF385B FOXB1 MAGEF1 RIMS3 SALL3 FOS OR1A1 GUCA1C CYB5R4 BTD NFAT5 EFCAB11 IQSEC1 MAEA HAS1 SCPEP1 CIDEA PPIH UGT3A1 PITRM1 CERK CLDN19 NR5A2 ADAMTS3 ITGA9 LIMS2 ERMAP RAB11B SOX9 MAPRE2 ACTN1 SMAD2 GPAT4 CCPG1 IL21R TRIM60 CDKN1C NLE1 IMPA1 NECTIN3 EIF2D CYTH4 MTCL1 RNF220 ITGB3BP TMEM240 ACTL7B PMP22 PTPN6 EDIL3 CCDC170 ARHGEF3 DOCK9 ALDH3A2 MYOCD RCVRN ADA VIP SOBP CHST5 PCP2 DNM3 TNRC6A HUS1B GSDMA DGKQ PF4 GEMIN2 CGNL1 PHB2 DGKG KBTBD12 PACSIN2 KCNB1 DSCAM SH2D3A RSL24D1 MBL2 UBAC2 UBE2H ESYT1 DAB2IP PRDM4 COLQ PSKH2 DCPH1 ETV1 RRAGA ZBBX TCL1A PLIN2 VASH1 PLEK2 TM9SF2 PDIA5 MYH13 MEIS2 ITGA11 ZDHHC7 NTN1 CA1 SNRNP200 CCN1 POLDIP2 SYCP3 FOXN3 IFNGR1 TPPP GSDMB RNASEH2B LIMD1 FBXO31 SNRPA1 E2F2 MYO5B ZNF471 NATD1 ATXN1L RTN4RL1 WNT5B KIF16B PMP2 ARHGAP44 CNST PPIL2 TIMP4 EFNB2 IL12B CGRRF1 EFCAB10 BHLHE22 PREX1 ATP11B SEPTIN9 ITGB5 MAP2K3 PTP4A3 TAS1R3 TOX3 APOBEC3H ARFGAP3 POLR3E SETBP1 E2F8 ULBP3 PSMD7 ZNF24 HCFC2 SNAI1 RBL2 SNTB2 ASAP1 VIPR1 LARGE1 RPL10L PPM1A LPP GRIN2B ANKRD23 NAALADL2 KRT23 PA2G4 RMND1 SLC7A13 ERC2 ZNF860 LPA CXCR6 PRDM13 ST6GAL1 KANSL3 PPP1R15B PRDM15 DEGS1 CMTM8 CDR2 ALDH1A3 EYA4 SLFN14 BCAR3 AKR1C4 SYNJ2BP BCL2 ZPBP2 TIAM2 PLAC8 CHD6 RPRD1A ADRA2A GRIN2D SPMIP4 ADCY5 SLC52A3 PAK5 TINAGL1 FXYD7 CABLES1 NRXN3 ARNT2 PABPC1L WDSUB1 WDR59 CTTNBP2NL SNRNP35 TEKT1 PRR15 LDHD MAP7 DHRS3 MTHFD1 TDG TEN1 AK8 ATF4 INHBA CCDC80 NEUROD1 KLHL6 MAPK6 MTRF1L FGF14 HLX CDC5L ZFP28 FGFRL1 STARD3 RASSF5 PFKFB3 AARS1 AGRP VSIG10L PTPRK P2RY13 RIMBP3C HPCAL1 HPSE CRB3 ITGBL1 FSTL4 PBX3 CNNM4 ESR1 RAD54B OGG1 FASTKD4 RBMS3 DISP1 STK31 FGFR2 DAPL1 GDAP1L1 CHIT1 CNOT6L LGALS3BP ZBTB6 CYTH1 ITPR2 DNM1L EDNRB DSE GNG12 LGI2 SSX2IP ZBTB14 NCR2 BPI TOPBP1 LSM10 WDR5B BTBD3 RABGAP1 SUMO4 FAHD2B TRPS1 PHLPP2 DNAJC13 DNMT1 THEMIS DLX2 EXOSC2 ARHGAP8 CA12 UTP4 SEC31A ESRRB COG4 FBXO27 TF ADGRE1 WWTR1 BICD1 TMEM150C KCNQ4 TIPARP DOCK2 SYT4 NT5DC3 WSCD2 NEGR1 RSBN1L PARVB ABCC4 ST8SIA2 SCN1A SLC10A1 ARID1A TTLL12 CXADR FMO1 AUNIP IMPA2 VWA3B COX4I1 LHX1 PRR16 FRAT2 SULF2 ZNF414 CRK PHLPP1 BATF ERBB2 CPN1 GALK1 RAB21 REDIC1 MTRFR RNF4 CPLX1 MFN1 MMD SLC29A1 MRPL1 AKAP1 FBLL1 FRMD4A ZNF821 MICAL3 CPE MUC2 JPT1 RSU1 GNB1 SQLE NMBR TNS3 IL1R2 CNN3 RRAGD NUP85 CCDC198 GCH1 BCLAF1 SLC22A3 INSM2 RSRC1 PARL TBL1XR1 KCNMB2 LRTM1 B3GALNT1 ZHX2 SELENOP PDXK CHST6 GPR176 ITPRIPL1 OBI1 ECT2L DNAH10 PRAM1 CAPNS2 CLEC4E MIF4GD NFE2L3 RXFP3 STAU2 GREM1 L3MBTL1 SBNO1 TTN CCNL1 OPRM1 CREB5 STARD7 DHX35 SNTG2 MKRN2 NSUN6 ASB6 PRL STMN1 SYN3 MED27 LRRCC1 SYT1 SMPD3 SUN2 TGIF1 ZNF426 CREG1 ERG GALNT16 SRSF12 EEF2K GMFB MXRA8 TADA3 PRKRA PNRC1 PLEKHF2 POTED RIMS4 CNBP SLC2A12 HS3ST3B1 IL22RA2 DLG5 HOMER1 HSPA5 CDH18 SMLR1 PGAP3 IQSEC3 ASB7 LMAN2L CCNJL TMCO2 NQO1 ARRDC3 XIRP2 PM20D1 SCIN MINAR1 SLCO3A1 ZNF611 FAM220A GBP2 AHI1 LAPTM5 EXOC2 CDK12 MAPKAP1 KCNS2 VRK1 LACTB RFLNA TNFRSF18 PDE7B KCNMA1 PDGFB MDFI PUM1 PITPNM3 SLC17A9 ZBTB1 CRTAM METTL6 NUP210 HEG1 PAPOLA REPS1 IL1R1 SAP130 CARMIL2 ZBTB25 OTUD7A CASKIN2 COX16 TCFL5 RABIF CPTP EIF3G DAOA RFC4 ABTB3 SDS PSMG1 RASSF6 WFDC2 AVL9 MAN2A1 FABP12 DICER1 ARID4A TNN KLF6 KCNH8 MRPS15 SHOX2 LMO7 XKR3 FRMD5 GSC GPHN TMEM108 TSLP HECW2 GGA2 TNFSF15 DHRS7 NOSTRIN SNX4 DNASE1L3 GHRL NIBAN1 MAB21L1 GARIN6 H1-10 TRIM61 SLC14A2 GEM PKDCC SERINC3 SEPTIN5 UNC13D CABP5 YTHDF1 CWF19L1 ADGRV1 NEDD4 CERS4 LRRC3 JPH2 PIK3CA UGT3A2 TRPM1 TRIM71 ZFAND6 LRRN1 MYBL2 CATSPERE ADAMTSL1 SKAP2 SLCO2A1 IFFO2 KCNE1 IGSF10 TXNRD1 KREMEN1 SCNN1D FABP5 UTP20 SHISAL1 CD33 TP53BP2 SPESP1 SESTD1 BACE2 APCDD1 AKR1E2 DUSP2 JAK1 SLC25A3 HS3ST5 KLHL36 RETN ARPP21 ALKAL2 SMAD6 SQOR SASH1 RFTN1 SLC5A11 FAM187B RAD51B SIAH2 AQP9 FARP1 IFNA8 PPP1R1C APH1B GPR19 PTX3 PAH SLC75A1 PLSCR1 BMP2K FRY KLF4 ZFHX3 MYH2 CDC42EP1 CNTNAP4 NXN PPIC RUNX3 BACH2 STARD3NL SERINC2 CSN1S1 DUSP10 KNOP1 ABLIM3 MAP2K1 TCF12 CLEC18A HSP90B1 RHO ZFAND1 COQ2 ITK ZFR GPR18 TGFBR3 PKN2 DHRS11 ERC1 SAMD3 NFATC2 GOLGA8K SLC2A3 CDK2AP1 BHLHA9 ANXA2R MIA3 OTOP3 C15orf61 TPD52L2 NIPAL4 AIDA PSMD3 XYLB TCEA2 UBE2U TMC3 ZFP69B SPIC MTSS2 SH3GLB1 MRPS28 MPPED1 CHST9 FBF1 BHLHE40 RASL10B TBX3 SC5D RFX7 KRTAP19-8 CIBAR2 TBC1D3G ZNF613 RAD18 ATP9A SPTSSB CAP1 MAG COX10 GPR139 CLEC18C MAST4 SNAPC5 IL7R AQP8 ABHD17B CFAP54 CLVS2 QTMAN PDE1C TNFAIP3 VPS13D F3 GABRR2 CXCL13 FRAS1 NKAIN1 RIN2 TPH2 HS6ST1 TSSK1B MIIP CXCL1 EPHB3 ETS2 SMIM20 GK5 USP3 CMKLR1 CORO2B CSNK1A1 WASHC4 FUT8 ROR1 LTA4H GPR108 VNN1 KDM8 TMEM127 STK40 BCAS1 RAD52 ADAT1 RGS12 SERPINF2 SH3BP5 EIF3E MBNL1 PXYLP1 P3H2 STAP2 TAB2 PKIB RPAP3 G6PC2 AFF4 TBC1D15 ALDH1A1 SEMA6A AK7 SMAP2 LCMT1 CCK ACAD9 KCNMB3 HACD2 MRPL23 MAPK1 PFKL PFN2 CSNK1G3 SLC49A4 FIBCD1 TMEM97 MAD1L1 USP36 PARP15 CHGA WASHC3 RBMXL1 HIVEP2 CLEC6A EPHB1 RAC1 DLG2 TIMM22 SLA PRMT8 CSF3R CCDC28A U2SURP CHPT1 TSPO PROKR2 COTL1 SSTR2 CETN3 MEX3B FXYD5 KCNB2 SEL1L3 ZCWPW2 NTAQ1 MX2 NKX1-1 P3H1 CCDC148 DDX19A PMFBP1 TNR IFT52 C14orf132 MFN2 OSBPL3 HHLA2 WNT7A GLMN DNAH9 MBD4 HAUS6 STEAP4 ERBB3 CEMIP GOLPH3 CAMK1D RAB6B ZNF470 TNFAIP8 OPRL1 JKAMP RGS17 NPR3 ADO OSBPL10 TNFRSF1B TTC23L TBC1D22A MELK IKBKE ORMDL3 GNB5 PKP4 PIAS1 P2RY1 GAK OAS3 DPT ASAP3 LRRC3C ZBED8 RORA ARID1B IL12A OSBPL11 HTR3D KLF10 RPH3A CNGB3 ABCG1 C6orf58 OPTC RIN3 C1S IL10RB CRADD THRB R3HDM1 TBC1D5 UBE2E2 SLC25A41 IRF3 PALM SOCS3 SPART PLOD2 DCUN1D1 FAM194C ZAP70 PRR5 FOXF1 IL4 HLCS AK4 WSCD1 ZBTB43 ABHD10 ANKRD6 EXOSC6 DCAF5 RNF212B PTPN12 LHFPL2 KRT20 CDC42BPA TPD52L1 RABL3 ROR2 FNDC3B SDF2L1 MYO3B SHROOM1 CIAO1 KRTAP12-2 BMPER MRM1 SLC16A5 UNC13C RGR MDM4 TLN2 ROBO2 SORL1 LEFTY1 TAFA1 CBR4 CSRP1 KCNJ15 WDR72 PZP VPS53 MTHFD1L CSF3 CACTIN LGI4 CDC42EP4 ARMC7 SLC35D4 ADIPOQ ATG4C IL34 CNTN4 PSMB7 CMYA5 FLT3LG TSC22D2 SLC6A1 RPN1 LRRC8D PPM1F ANGPTL1 TGM2 TNFRSF8 NOS1AP JPH1 NSMCE2 KIAA0513 GPX2 PKIG ALOXE3 ZNF326 GPR171 DLK1 PLA2G4A DAZL GPD1L SDC4 CDH4 PIGT PLEKHG3 IST1 COPRS SLC6A6 FYCO1 NDUFV2 ARHGAP21 MX1 PRPF6 FOXL1 GJA1 ADD1 FAM110A IL16 STRIP2 DHX36 MYH15 GPR183 UPP2 PLCL1 SKI TCAP SEMA3D ZNF396 IRF2BPL ABCA4 UBE2E1 FOXG1 TMPO CELF4 GSC2 MAP6D1 KHDRBS3 NSUN2 FOXI1 SLC35E2B DTNA LNX1 TRMT5 TBXA2R TSEN2 ALDH8A1 FPR1 PIGB PTPN1 SLC25A1 TMEM232 SLC30A8 NADK SLC2A10 ATP6V0D2 MAP3K9 P2RX5 GRB2 ELOC DVL1 ZNF385D CYP24A1 MVB12B PIK3C2B MYO16 APOBEC3A PPP1R12B TMEM60 RIPOR1 OR1G1 RPH3AL SLC6A20 MAP3K5 GCLM MED10 PITPNA SOX2 PCGF3 RALYL LCT TIMM9 TRIM36 POLR2C TRIP10 ANK1 DENND5B CD8B TIMM17A WWC2 FLRT3 CARS1 NFYB SLC25A19 ADAMTS9 TNIP2 CBX3 SEMA5B HSD11B2 MIEN1 OAS1 CREB3L3 SARM1 TOMM20L ZSCAN30 PLOD1 SLC36A1 TSPAN8 FBXL14 PCP4 KBTBD8 CELSR1 APOL5 GABRR1 POP1 RPL32 CCSER2 BANF2 AJAP1 TPRG1 PLK1 RNF212 MEP1B ATF6 DENND4C YARS2 KLF13 PPARGC1A HS3ST4 ZC3H10 SLC26A2 GRM7 RPL15 GBP5 ECT2 UCKL1 PRG4 SETMAR ST3GAL1 RIF1 AKAP7 ZNF217 STRBP CACNA1I VAT1L COX18 SKIL UBE2T RAB7A NSFL1C SDK2 STAC2 IFT22 PERP OSCP1 NUDT4 HMCES UCHL5 GAPVD1 TLR4 CLDN20 TFF3 ZFP90 CEBPB VLDLR PXDC1 ITGAE RNF113B ONECUT1 KIF14 ZNF148 RMC1 ZC3H12D MTHFR SLC24A3 CDCA7L MESD COX11 ALG3 FEM1C TBC1D4 VPS4A TNRC6C EIF3J HEBP2 FUT9 KLF11 FBXO7 MYOC HSF2 UBFD1 SFT2D3 RILPL2 DNAJC19 ZNF397 TSPYL4 KIT PUSL1 AKAP12 AGTR1 TARS1 SNX16 SYNE1 AREG TBPL2 TNFSF18 RHBDD3 IL4R PPP4R1 CD34 PRMT1 RRM2 KCTD2 CHD1 PLXNC1 SCN5A RILPL1 E2F5 NEDD1 ZBTB2 C1orf50 GPRC5B CDK5RAP2 KLHL24 ELAVL2 DHRS7B PTPRG HS6ST3 RAB15 EFHC1 ZCCHC10 ABL1 ZNF114 SULT1E1 SPON2 HSPA13 MYO1C RYR3 LY96 NPIPB11 TBPL1 TLNRD1 PDGFRB DNAI3 TANC1 GTSF1L TRIB1 CHURC1 TRPM3 MED24 THAP2 RLF ANKRD12 RAB12 PWP1 CDR2L TMCC3 CHST2 PLEKHG1 SLC16A7 TASOR CAMSAP3 ASCL1 LAPTM4B DIDO1 GREM2 BBX XCR1 FSBP IQCH SRPRB SPMIP9 SIX4 CACHD1 TRPA1 EPDR1 CSF1R BHLHE23 APAF1 TFB1M XRN2 TATDN2 SIRPB2 RPL3 ADAMTS19 QRFP NMD3 RDH10 MTFR1L LRRC8C SCD5 EXTL1 ZNF521 LMNTD1 VPS41 RIOK3 TOP1 DHODH DNAJB6 LPCAT3 TFB2M ZNF557 AFG3L2 ZFYVE28 LXN DRAM1 RSPH1 FSTL5 ZNF280D SMYD3 CASR TMEM40 KPNA1 TSHZ2 CHCHD4 ZNHIT6 CALML6 GCNT4 CD8A STK24 LOX TM4SF1 SUSD6 XCL2 CMTM7 FAM171A1 RSPO4 LRMDA FAM135B APCDD1L TWSG1 SDCBP2 EYA1 ANKRD17 IFT20 CFAP418 CYS1 ADGRF5 PTBP2 DGKE PPFIA4 KCNU1 UGT2A1 ANKRD28 KTN1 SSBP1 SLC17A7 NOG TMEM11 DNAH11 NTMT1 NR1H4 ANP32A HNRNPM MYZAP NKAIN2 ACAP3 ALOX12B FAM3B TRPM2 STT3B POU5F1B DTWD2 SUB1 SAMD4A LHX2 ZNF616 TERF2 CITED2 CYTH3 TMED2 CHST11 YDJC MRPL3 IPCEF1 LHFPL4 HTR3C NEK6 HRH4 TCL1B CHUK RCAN1 RGS3 MARCHF3 PPT1 HS3ST3A1 ARL8B BCL6 ATXN3 SRI FGL2 ZNRF1 RNGTT BIK RSPO3 RALGPS1 TOPAZ1 TIGD6 TANK TGFBR2 LYPD6 UBASH3A SRSF5 SETD5 ITPRID2 DAAM1 SALL4 DPH6 B4GALT5 NT5C GTF3C1 ZNHIT3 PAWR SEBOX UQCC6 FNTB PGRMC2 ARID5A ERCC5 BCAR1 ITPR1 ZNF804B OTOL1 PM20D2 SLC38A4 ARHGEF15 PRKCD TBX19 OXNAD1 OXR1 ARPC4 COX20 LIAT1 TAAR2 KCTD12 RPA1 VAV1 SIK1 USP10 RPUSD3 FAM162A CACNG3 POLN SYT2 COXFA4 ZNF577 CLEC14A PKD2L1 SLC8A3 DCT CRACR2A SLC44A3 DPPA4 MCF2L2
